Paper: PMC10048644
Source: Rummagene, which extracts columns of genes from supplementary tables. Genes are given as human symbols even where the study used another organism, and not in the table's order.

Column: genes-14-00640.nxml--Unnamed_0
Genes (5): SH2B1, EPAS1, TBX5, PYGM, NOS2
